Paper: PMC9547508
Gene lists read by software from the paper's tables and supplementary files (Rummagene). Names were converted to human gene symbols, whatever the organism studied; row order is not kept.

Column: msac183.nxml--Gene
Caption: the microsomal triglyceride transfer protein (MTTP) gene ∼300 kb upstream of the ADH cluster (**table 1**)  All exonic variants within 2 Mb of ADH1B*48His showing the strongest positive selection signals in the pooled Ethiopian Semitic/Cushitic populationMTTPADH1BADH7ADH6ADH1CC4orf17ADH5
Genes (7): ADH1B, ADH1C, ADH5, ADH6, ADH7, C4orf17, MTTP
